Paper: PMC7967245
Source: Rummagene, which extracts columns of genes from supplementary tables. Genes are given as human symbols even where the study used another organism, and not in the table's order.

Column: ijms-22-02783.nxml--Target
Genes (6): MCOLN1 TRPA1 TRPM2 TRPM8 TRPV1 TRPV4
